Paper: PMC11524850
Gene lists read by software from the paper's tables and supplementary files (Rummagene). Names were converted to human gene symbols, whatever the organism studied; row order is not kept.

Column: DataSheet1.pdf-0-Antibody
Genes (21): ACACA, ASS1, CD14, CD19, CD24, CD33, CD34, CD38, CD4, CD8A, CPT1A, FLT3, G6PD, HK1, IDH2, ITGA6, MME, PRDX2, PTPRC, SLC2A1, THY1
